Paper: PMC10786703
Gene lists read by software from the paper's tables and supplementary files (Rummagene). Names were converted to human gene symbols, whatever the organism studied; row order is not kept.

Column: jci-134-170882-s146.xlsx-4B-Unnamed_1; jci-134-170882-s146.xlsx-4E-Unnamed_0; jci-134-170882-s146.xlsx-6E-Unnamed_0; jci-134-170882-s146.xlsx-7D-Unnamed_1
Genes (5): SEL1L ERLEC1 OS9 BSG SYVN1
